Paper: PMC8661833 (part 4 of 4)
Source: Rummagene, which extracts columns of genes from supplementary tables. Genes are given as human symbols even where the study used another organism, and not in the table's order.

Column: 439_2021_2397_MOESM16_ESM.xlsx-table-Unnamed_228
Caption: Supplementary file16 (XLSX 680 kb)
Genes (29): OLFM4 LEFTY1 RNF186 GJB1 CPA6 PKP2 C16orf89 MYOM3 PLEKHH1 LIPG NOX1 SLC27A2 GJB2 GDF15 EVPL NHERF4 TAF4B PCSK9 CFTR PTGDR LGR5 ATP10B SLC38A4 CHP2 TMEM171 HSD17B2 HNF1A TSPAN8 ITPKC

Column: 439_2021_2397_MOESM16_ESM.xlsx-table-Unnamed_232
Caption: Supplementary file16 (XLSX 680 kb)
Genes (19): SEMA3A UTRN SSH2 DOCK5 TCF4 ASAP1 DOCK9 STOX2 MYH9 TFPI KALRN CAST RALGAPA2 KMT2E ZFHX3 MMRN1 PPFIBP1 PLCB4 EPB41L4A

Column: 439_2021_2397_MOESM16_ESM.xlsx-table-Unnamed_236
Caption: Supplementary file16 (XLSX 680 kb)
Genes (79): BBX FNDC3B KMT2A GOLGB1 BAZ2B HSP90B1 TAX1BP1 TMED9 DDN PODXL CMYA5 NPHS1 CAST ALCAM PTPRO VEGFA NPNT ST3GAL6 ARHGAP29 SYNPO RAD50 SPARC PPP1R9A ADAMTS9 TXNIP PTBP3 PLCE1 ANKRD12 CCNL2 BMP7 CALD1 TRIB2 COL9A1 SEMA3B BCAM GOLIM4 ARMCX3 CGNL1 HTRA1 FOXC1 DSC2 TYRO3 AHNAK CLDN5 ANKRD11 PLTP PALLD SPATS2L COL18A1 IQGAP2 SLK TSC22D3 SELENOP TNNI1 DACH1 DST THSD7A CIRBP PRRC2C UACA SRGAP1 PARD3B KMT2E ARMH4 LRRFIP1 PLA2R1 MYH9 NEBL ITIH5 PTPRD NES COL4A4 ZFP36L2 SRRM2 KTN1 ENPEP ARHGEF12 CHD3 PHIP

Column: 439_2021_2397_MOESM16_ESM.xlsx-table-Unnamed_240
Caption: Supplementary file16 (XLSX 680 kb)
Genes (32): SYNE2 ATP5IF1 LRP2 CCDC198 SPATS2L CUBN ATP6V1F AKR1A1 ID4 CTSB DAB2 SLC3A1 EPHA7 GPC3 SPP1 HOOK1 LAMTOR5 APOE JAG1 DCDC2 FARP1 SPEF2 VCAN RTN4 ETFB KCNJ15 ODC1 SLC27A2 PPFIBP1 CARMIL1 TSPAN12 SELENOP

Column: 439_2021_2397_MOESM16_ESM.xlsx-table-Unnamed_244
Caption: Supplementary file16 (XLSX 680 kb)
Genes (139): GALNT9 CPAMD8 EPS8L1 ID4 MMP24 LOX FLNC HSPB2 ITGB4 VIT COL9A3 PODXL ARHGEF4 FBN3 LAMA5 COL11A1 ZBTB7C NEBL NCR3LG1 MPP2 PRR36 ADTRP SLC4A4 TEKT5 PTPRQ ABI3BP TLL1 THSD4 PTPRD ELN LRRIQ1 GPC4 COL12A1 PALLD CRB2 KLK11 POU6F2 CARNS1 ALDH1A2 PLCE1 MAP3K21 FNDC1 SMPD3 ACOXL PAPPA SPEG BOC MEOX2 BNC2 LURAP1L TMEM132C CDON BRINP2 SDR42E1 SEZ6L2 CGN SPOCK1 MYO5B COL4A6 KNDC1 C6orf132 SLC16A1 PRDM6 TGM1 DSC3 NPHS1 DPP6 TMEM132A POF1B GSTM3 COL4A3 SMTNL2 CFAP221 PTPRU PRX PTGFRN CFTR LAMA3 HAS1 RYR2 NEK5 PARM1 TENM3 TMEM132B GRID2 TTC23L COL21A1 B4GALNT4 NPNT ABCG4 CCDC80 MUC16 CFAP46 FOXC1 LRP2 LAMC2 MGAM GFPT2 ODAD3 HTRA1 PPL EVPL DCT PPM1E COL8A2 CDH3 IL17RE CDH20 CA9 ARFGEF3 FAM110C NETO1 MYRF LRRN1 CAVIN3 ALOX15 CSPG5 ADAMTS15 CNGB3 MSLN PTPRF SEMA3B CTNNA3 RGMA CYP2W1 KCNJ15 GRIN3A RTL8A SLIT3 PLAAT5 SFRP5 AXIN2 LONRF2 LGALS3 DNAH7 GSG1L SLITRK4 FREM2 CFAP54

Column: 439_2021_2397_MOESM16_ESM.xlsx-table-Unnamed_248
Caption: Supplementary file16 (XLSX 680 kb)
Genes (50): HSD17B2 ISX ADRA2A CDX1 SCTR AMN SLC15A1 ANXA13 MTTP SPIB CDHR2 KHK BAIAP2L2 CHP2 MAMDC4 OTC HKDC1 OLFM4 MEP1A LRRC66 CCL25 GK SLC17A4 IYD CDH17 DMBT1 NMUR2 CHST13 SLC5A9 GDPD2 TRPM6 PHGR1 APOA4 APOB SI PDZD7 TM4SF20 ENPP7 CPS1 PIGR MUC3A MUC13 EPS8L3 ACE2 MUC17 ADGRG7 MELTF MYO7B MOGAT2 MALRD1

Column: 439_2021_2397_MOESM16_ESM.xlsx-table-Unnamed_252
Caption: Supplementary file16 (XLSX 680 kb)
Genes (13): BST1 PDZRN4 ALDH1A2 TGM1 SPHKAP GFPT2 FAM110C PTPRQ BDNF LRP2 CDON HAS1 NPHS1

Column: 439_2021_2397_MOESM16_ESM.xlsx-table-Unnamed_256
Caption: Supplementary file16 (XLSX 680 kb)
Genes (38): SLC13A2 FADS6 C1QTNF12 GUCA2A SI MELTF GBA3 GPR35 RBBP8NL WHAMM MUC2 CLCA1 MTTP NHERF4 NLRP6 XDH AGMAT TINAG SPACA3 CYP2W1 MYO1A MUC12 SLC17A4 APOA4 CUBN LCT KHK URAD PRSS48 PDZD7 MALRD1 ANXA13 TPSG1 SLC34A3 XPNPEP2 SLC28A1 ZBTB38 ENPP7

Column: 439_2021_2397_MOESM16_ESM.xlsx-table-Unnamed_260
Caption: Supplementary file16 (XLSX 680 kb)
Genes (83): TEKT1 SPEM1 CATSPER2 CATSPER3 CFAP46 DRC2 CATSPER4 TEKT4 DNAH3 CCDC40 TPPP2 DRC5 SPEF2 BBS4 TTC21A MKKS RNASE10 SLC9B2 TEKT5 DPCD SEMG1 SPAG16 ASH1L PRSS55 PLTP APOB TACR2 CFAP65 DNAH14 DNAAF11 EFHC2 ATP2B4 SLC9C1 DNAH8 SEMG2 CATSPER1 TEX101 PLA2G3 CFAP43 RSPH4A PGAM4 RGN INPP5B CACNA1I CFAP44 NME8 SLC26A8 VPS13A DNAH7 DRC7 DNAH5 DRC1 TTC12 DNAH6 NPHP4 FSIP2 DRC9 CFAP54 NEURL1 PRM3 TEKT3 ARMC2 CATSPERD IQCF1 TMF1 PRDM14 DDX4 CCDC39 CFAP206 GAS2L2 AKAP4 DNAH17 ATP1A4 SLC22A16 EFHC1 QRICH2 CATSPERZ DNAH1 CFAP69 ADCY3 CEP131 DNAH11 DNAH2

Column: 439_2021_2397_MOESM16_ESM.xlsx-table-Unnamed_264
Caption: Supplementary file16 (XLSX 680 kb)
Genes (90): NPHS1 CDKN1A SIPA1L3 SHROOM3 PAX6 SLITRK6 BMP4 HOXA13 DACT2 PDZD7 TRIOBP SMO TPRN CNMD TMEM79 CDH2 VEGFA KRT2 LAMB2 RAB13 POF1B BFSP1 YIPF6 FLNA RARG ICAM1 MYO7A NOTCH2 MSN CRYGB WDPCP SLC4A5 ROBO4 RILPL1 WHRN GSTM3 NKX3-2 BFSP2 PLOD3 HYDIN BMP15 IKBKB JAG1 EPHA2 RAPGEF3 TJP3 SEC24B COL22A1 EXPH5 TMC1 MET HEG1 IL6ST SPDEF MYO1E RAPGEF2 SLC9A4 PALLD AFDN PKHD1 PDE4D TJP2 SOX8 S1PR3 PODXL NKX2-2 NOTCH1 FASN VSIG1 ATF4 NKX6-1 RIPOR2 ROCK2 ADAMTSL4 IFT74 ARID4A CDH5 BMP6 GRXCR2 VEZF1 HSD17B4 ATRX AR COL18A1 FRS2 CCDC88C ADD1 CLDN5 COL15A1 ASXL1

Column: 439_2021_2397_MOESM16_ESM.xlsx-table-Unnamed_268
Caption: Supplementary file16 (XLSX 680 kb)
Genes (103): CATSPER2 SPAG16 MKKS CCDC40 CACNA1I ATP1A4 DPCD INPP5B CFAP46 NEK10 DNAAF4 APOB DNAH1 ODAD3 VPS13A DNAAF5 SLC26A8 ZBBX ARMC2 SPEF2 SLC22A16 PLTP OFD1 SLC9B2 ASH1L SPEM1 QRICH2 NPHP3 TTLL6 CFAP43 RNASE10 ODAD1 IQCF1 CFAP221 SPAG17 TEKT1 CEP131 DNAH7 NEURL1 PRM3 CAMSAP3 CCDC39 CATSPER3 DRC2 SLC9C1 TEKT3 PGAM4 RGN DRC9 TPPP2 NPHP4 DNAH9 RSPH4A CFAP44 CATSPERZ PRDM14 TTC21A CATSPER1 DRC1 CCDC63 CATSPERD ZMYND10 ADCY3 PLA2G3 DNAAF11 CFAP100 CATSPER4 PRSS55 DNHD1 DNAH11 DRC5 JHY CFAP65 DDX4 DRC7 STK36 CELSR2 TACR2 NME8 SEMG2 CFAP53 CFAP61 ODAD2 TTC29 TEKT5 AKAP4 TEX101 TEKT4 CFAP70 TTC12 SEMG1 BBS4 TMF1 CFAP206 ATP2B4 CFAP54 CFAP69 GAS2L2 DNAH5 KIF27 DNAH17 HYDIN FSIP2

Column: 439_2021_2397_MOESM16_ESM.xlsx-table-Unnamed_272
Caption: Supplementary file16 (XLSX 680 kb)
Genes (31): SLC12A2 PPFIA1 KMO SLC26A1 LRRC8C ATP1A2 GLS2 SLC25A12 SLC26A2 PPFIA3 ABCC2 SLC26A9 SLC26A8 SLC1A7 RIMS1 TSPOAP1 LRP2 HRH3 SLC25A10 SLC7A11 PRAF2 SLC19A1 SLC25A14 SLC26A6 SLC13A2 RAB3GAP1 PPFIA4 GRM1 NTSR1 FOLR3 UNC13B

Column: 439_2021_2397_MOESM16_ESM.xlsx-table-Unnamed_276
Caption: Supplementary file16 (XLSX 680 kb)
Genes (195): KIF17 TTC21A SLC26A8 PRDM14 SPAG17 BICDL1 SPEF2 KTN1 DNAH14 KIF20A KIF19 KIF1A PLA2G3 DRC9 JHY FMN2 CCDC40 KIF2B TEKT5 RGN SPAG16 WDR35 AP3D1 KIF18A LCA5L CFAP221 CFAP65 BICDL2 CFAP69 TEX101 CFAP53 AKAP4 KIF15 DNAH17 TEKT4 MAPK8IP3 NEURL1 DRC1 IFT140 DYNC1H1 DNAH12 CENPE ADCY3 TACR2 ARMCX3 HAP1 VAMP7 RAB21 SYNE2 QRICH2 IQCF1 TPPP2 KIF9 LAMP1 CFAP61 DPCD VPS13A DRC2 DNAAF5 BBS4 KIF1B STK36 CFAP70 DNAAF11 DRC7 TEKT3 SLC22A16 DNAH8 CFAP206 TTC21B CFAP44 SEMG2 KIF7 APP CAMSAP3 IFT56 SEMG1 TMF1 CATSPER2 KIF24 NEFH OFD1 TRAK1 ZMYND10 FYCO1 CATSPERD BBS12 SUN2 IFT122 ODAD3 ASH1L KATNB1 NME8 PRSS55 GAS2L2 CFAP46 TTC12 RHOT2 KIF13B ARMC2 KIF1C HDAC6 BAG3 CALY CFAP54 WDR19 ODAD2 TEKT1 TRAK2 INPP5B DRC5 CACNA1I DNAH2 CELSR2 DNHD1 HTT MAP4 FEZ1 ATP2B4 STARD9 OPA1 NPHP3 ZBBX MAP1B ODAD1 DNAH9 IFT54 SPG11 CFAP100 IFT172 MKKS DNAH11 DYNC1LI1 SLC9C1 DDX4 KIF27 IFT74 TRIP11 CFAP43 NPHP4 DLGAP5 KIF14 SYBU PGAM4 KIF6 TTC29 RPGR DST DNAH3 KIFC2 KIF25 SLC9B2 APOB FSIP2 LRPPRC KIF26A CATSPER4 IFT57 KIF23 RNASE10 MAP1S CATSPERZ HYDIN KIF4A CATSPER1 DNAH10 KIF18B CCDC63 DNAH1 DYNC2LI1 IFT38 KIF13A DYNC2H1 KIF16B DNAAF4 NEK10 DNAH6 CATSPER3 BLOC1S3 CCDC39 PRM3 DNAH5 IFT88 TTLL6 CEP131 DNAH7 RSPH4A KIF20B IGBP1 SPEM1 MAP1A PLTP IFT43 PCM1 ATP1A4

Column: 439_2021_2397_MOESM16_ESM.xlsx-table-Unnamed_280
Caption: Supplementary file16 (XLSX 680 kb)
Genes (30): CRB1 SCARF2 NECTIN4 CD6 TENM2 IL1RAPL1 NECTIN3 CADM1 TENM3 ICAM1 AMIGO3 FAT4 DCHS1 TENM4 JAML CDH2 PVR HMCN1 CEACAM8 GRID2 SELP TENM1 ITGAL CDH4 CXADR PTPRD CRB2 CEACAM5 ALCAM NLGN1

Column: 439_2021_2397_MOESM16_ESM.xlsx-table-Unnamed_284
Caption: Supplementary file16 (XLSX 680 kb)
Genes (192): PLOD3 TPRN TGM1 KRTAP10-1 PTCH2 ASAH1 EDA ATP7A GRXCR1 LCE1D TRIM16 KRTAP10-3 LCE5A WAS COL7A1 TGM3 KRT75 CYP26B1 AKR1C3 KRTAP5-9 PLOD1 HPSE PKP2 EDA2R EPHA2 ERCC2 PPL HOXC13 KRT1 KRT78 PKP1 JAG1 TGM5 KRT35 HOXA7 WHRN FOXE1 TCHH KRTAP13-4 SPRR1A KRT3 SPRR2E KRTAP19-6 FA2H ZNF750 KRT72 STS SEC24B SPINK5 KRT76 KRT83 KRTAP10-11 NSDHL NUMA1 KRT14 SNAI1 ACER1 KRT16 KRTAP10-12 LAMA5 TMEM79 KRT26 GRHL3 GORAB KRTAP13-1 OPN3 TGFB2 TXNIP GLI1 SLITRK6 MYO7A KRT74 SMO BMP4 KRTAP10-10 TMC1 KRT38 FERMT1 DSP KRTAP27-1 CAPNS1 NTF4 KRT82 PDZD7 TRIOBP HRNR FLG ABCA12 SPRR1B LCE2A USH1C LCE4A PTCH1 AGPAT2 DSC3 KRTAP10-7 KRT2 KPLCE KRT13 KRT84 KRTAP25-1 NOM1 PKP4 KRT5 KRT28 KRT24 DSG3 ADAM9 EXPH5 KRTAP4-8 SOSTDC1 GLI2 KRTAP10-9 KRTAP12-2 NCOA3 EMP1 LAMB3 KRTAP12-1 USH2A FOXN1 KRT32 ROCK2 GRXCR2 LIPN LGR4 KRT27 FZD6 KRT79 KRT77 KAZN ATOH1 LAMC2 PKP3 ALX4 CAPN1 CDH3 DSG1 LAMA3 SFRP4 SPRR3 PCSK6 KRTAP6-3 DSG2 RIPOR2 FURIN KRT73 ETV4 JUP LGR5 KLK7 TMEM132E EGFR KRTAP4-5 WNT16 DCT NOTCH1 SOX21 FOXC1 KRTAP10-2 COL17A1 KRTAP6-1 KRTAP5-8 DSC2 ALDH3A2 KRT36 EVPL KRTAP4-4 IFT74 KRT6C DSG4 KRTAP10-6 KRT25 SHARPIN WDPCP CD109 ALOX15B JAG2 PRSS8 PALLD FLG2 KRTAP10-5 RPTN LRP4 FOXQ1 KRT10 IFT172 VDR PERP BCR POU3F1 KLK5 CALML5

Column: 439_2021_2397_MOESM16_ESM.xlsx-table-Unnamed_288
Caption: Supplementary file16 (XLSX 680 kb)
Genes (71): GUCA1C ADGRV1 SAG GNAT2 ARRB2 PKD1L2 CRB1 MMP24 PDE6B TMC2 JUP PDE6C PKD1L1 RGS9BP NR2E3 MKKS TRPM3 TMC1 GRM6 PKD2L1 PKDREJ CHRNA9 PIEZO2 TRPA1 WHRN SCN1A NR2F6 AIPL1 COL11A1 TTN NPFFR2 PIEZO1 EPHB1 PRPH2 CACNA2D4 TMEM120A TRPM8 GUCY2F LXN OPN1LW OPN4 RP1 PDZD7 RS1 GJA10 GRK4 CALCA ABCA4 EYS CACNA1F OPN3 PKD1L3 ITGA2 TIMELESS CDH2 CCDC66 TULP1 PKD2L2 CAV3 CNGB1 NOX3 NTSR1 PPEF1 PDE6A CDS1 GRK7 GUCY2D PKD1 PITPNM1 CEP250 RHO

Column: 439_2021_2397_MOESM16_ESM.xlsx-table-Unnamed_292
Caption: Supplementary file16 (XLSX 680 kb)
Genes (84): NRXN1 HTT MAP2K4 CASP5 CDH2 USP53 PIEZO1 MAP3K14 WHRN ITGA2 PKD1 COL11A1 TMC1 PKD1L2 COL3A1 TLR7 MMP7 DMD TTN PKD1L3 TLR5 DAG1 RYR2 PPL HDAC4 ENDOG BNIP3 EGFR RIPOR2 BCL10 JUND PSPH DCANP1 PKD2L1 PTCH1 PTGER4 PDZD7 MBD2 JUP CHRNA9 PKD2L2 BAG3 GSN CNTNAP2 POSTN TNFRSF8 TMC2 TNFRSF10A SLITRK6 STRA6 KCNA5 PTK2B SCN1A CAV3 PKDREJ BMP6 KIAA0319 CCNB1 MKKS TXNIP TNC MAP1B RAF1 TRPA1 ADGRV1 P2RX3 PTN XPC CASP2 ATP1A2 PKD1L1 TMEM120A IL13 TRPV4 CASP8 SHANK3 MAP3K1 CRADD TNFRSF10B TLR8 TLR3 NRXN2 PIEZO2 IGFBP2

Column: 439_2021_2397_MOESM16_ESM.xlsx-table-Unnamed_296
Caption: Supplementary file16 (XLSX 680 kb)
Genes (147): USH1C KRTAP13-4 ASAH1 JAG1 KRT6C BMP4 KRT2 SHARPIN SPRR3 KRTAP4-8 PALLD KRTAP10-7 KRTAP4-5 FLG KRT13 KRT72 KLK5 TMEM132E TRIOBP NUMA1 KRT38 LCE5A KRT5 CD109 KRTAP6-1 KRTAP10-11 PERP DSG3 KRTAP13-1 KRT75 KRTAP10-6 KRTAP10-1 TRIM16 KRTAP19-6 NOTCH1 JUP PKP1 GRXCR2 DSG4 KRT27 KRTAP27-1 KRT74 KRT79 FOXN1 WHRN KAZN TCHH PCSK6 KRT84 KRT24 EPHA2 CDH3 DSC2 NCOA3 PTCH2 KRT26 KRTAP10-9 POU3F1 USH2A KRT32 SPINK5 EXPH5 ETV4 CAPNS1 SEC24B KRTAP5-8 KRTAP10-5 KRTAP12-1 KRTAP4-4 SLITRK6 KRTAP5-9 SFRP4 KRT83 GRXCR1 KRT28 PKP2 TGM5 DSG1 WDPCP SPRR1A KRT10 KRT16 IFT74 JAG2 KRTAP10-2 PKP3 WNT16 PRSS8 SPRR1B DSG2 KRT14 SPRR2E FOXC1 KRT76 ERCC2 EVPL MYO7A TGM1 CAPN1 VDR KRT78 TGM3 KRT25 PKP4 KRTAP6-3 PPL KRT35 RPTN KRT77 LCE1D ROCK2 PTCH1 ADAM9 HOXA7 KRTAP10-10 ATOH1 KRT36 KRT1 KRT3 FURIN ABCA12 FA2H LCE4A RIPOR2 KRT82 TXNIP TPRN HRNR ACER1 CYP26B1 KRTAP10-12 BCR OPN3 PDZD7 TMEM79 KRT73 ALOX15B KRTAP25-1 TMC1 LIPN DSP AKR1C3 KRTAP12-2 GLI1 KRTAP10-3 LCE2A DSC3

Column: 439_2021_2397_MOESM16_ESM.xlsx-table-Unnamed_300
Caption: Supplementary file16 (XLSX 680 kb)
Genes (21): ATP7A MT4 SLC39A13 TH TSPO HAAO OTC SOD2 ATP13A2 P2RX4 HVCN1 MT1M KHK GLRA2 CPS1 D2HGDH ZACN KRT14 PAM MT1A AANAT

Column: 439_2021_2397_MOESM16_ESM.xlsx-table-Unnamed_304
Caption: Supplementary file16 (XLSX 680 kb)
Genes (15): CIDEA LPL IKBKE FITM1 ACACB SCARB1 APOB PLIN2 PLIN3 CD36 APOC4 ASXL2 PLIN5 MSR1 NR1H2

Column: 439_2021_2397_MOESM16_ESM.xlsx-table-Unnamed_308
Caption: Supplementary file16 (XLSX 680 kb)
Genes (90): TACC2 ZSWIM6 CDH2 BBS4 TMEM14B RTN4RL1 COL3A1 ATP1A2 ALK TCTN1 BCAN UNCX SHANK3 PLXNA3 FOXG1 RTN4 ATF5 MCPH1 BMP4 KIRREL3 SALL1 CHD7 AGTPBP1 WDR62 POU3F3 DRAXIN FLNA BNIP3 ADGRG1 HSD3B1 SEMA7A FEZF2 RYK KDM6B CSF1R EPHB3 SLITRK5 ATOH1 DMRTA2 SLC7A11 HTR6 FGF13 FAT4 SYNE2 MKKS TH RELN ZDHHC16 FUT1 EPHA5 NUMBL CEP120 C12orf57 CDON UBA6 XRCC1 TRAPPC9 ATP2B4 RPGRIP1L DPCD SZT2 EFHC1 NIN TNR SMO DIXDC1 TACC1 XRN2 ARX FEZ1 ASCL1 SEMA3A TSKU LRP1 PLXNA4 CCDC141 CNTNAP2 LRP8 ATIC LAMB1 SCN5A SUN2 BCL2A1 KIF14 DNAH5 GLI3 DISC1 NEUROD1 SKI GART

Column: 439_2021_2397_MOESM16_ESM.xlsx-table-Unnamed_312
Caption: Supplementary file16 (XLSX 680 kb)
Genes (12): SYNE2 LAMB1 ADGRG1 CCDC141 RTN4 FOXG1 POU3F3 LRP8 DISC1 DIXDC1 GLI3 SUN2

Column: 439_2021_2397_MOESM16_ESM.xlsx-table-Unnamed_316
Caption: Supplementary file16 (XLSX 680 kb)
Genes (143): XRCC1 FOXG1 TCTN1 UBA6 NIN APAF1 PPARGC1A SSTR1 GLI3 NEUROG3 DLC1 TNR GSC RTN4 DRAXIN LRP1 SALL1 SLC7A11 LHX3 SEMA7A KDM6B NOTCH1 SCN5A ADGRG1 AXL TMEM14B UNCX RPGRIP1L SLIT1 CHD7 RAPGEF2 TOP2B PCM1 BMP4 BCL2A1 BNIP3 PLXNA4 CHD5 KIRREL3 ATIC ZSWIM6 OPHN1 TYRO3 RELN TH POU4F1 ARX GDF7 PGAP1 SMO PTCHD1 POU3F3 GART RTN4RL1 SOX3 C12orf57 TACC2 ALK TYROBP HSD3B1 CCDC141 OTP LRP8 CDON SEMA3A EPHB3 FLNA MYO1D ATP1A2 ATP7A C21orf91 NUMBL FAT4 ZNF335 DYNC2H1 SSTR4 SHANK3 STIL ZDHHC16 CEP120 ASCL1 DMRTA2 APP MCPH1 ATP2B4 RAB3GAP1 SLITRK5 FEZF2 DNAH5 POU3F1 HTR6 NR0B1 AGTPBP1 ADCYAP1 COL3A1 EPHA5 SZT2 SKI CSF1R ALDH1A2 LAMB1 ATF5 NEUROD1 PLXNA3 TRAPPC9 RAX GLI2 KIF1A EFHC1 CNTNAP2 ATRX DOCK7 FEZ1 HAP1 SEMA5A FGF13 KIF14 PCDH9 LRP2 DIXDC1 DPCD GLI1 DISC1 CDH2 AKNA FUT1 SUN2 BBS4 BCAN FRS2 TACC1 MKKS SOX1 XRN2 PTN TSKU SYNE2 WDR62 E2F1 ATOH1 RYK GATA2 DCT

Column: 439_2021_2397_MOESM16_ESM.xlsx-table-Unnamed_320
Caption: Supplementary file16 (XLSX 680 kb)
Genes (59): ATP7A PTN NANOS1 AHI1 HERC1 FOXC1 PLXNA2 ATRN GATA2 EN1 GPR37L1 WHRN HAP1 KIF14 SEMA4C CEP290 GLI2 ABL1 RERE FZD4 POU4F1 FLNA SSTR1 MECP2 GRID2 C5AR1 SEZ6 TTBK2 PAK1 SCN5A EGF COQ8B DLC1 MYO16 ASCL1 AGTPBP1 ATF5 GLI1 ATIC BMP7 HOXB3 OPHN1 XRCC1 ALDH1A2 EN2 NEUROG3 GART NEUROD1 AGTR2 SMO SPTBN2 KNDC1 PPARGC1A ZNF365 TP53 SEC24B PTF1A PHOX2B RPGRIP1L

Column: 439_2021_2397_MOESM16_ESM.xlsx-table-Unnamed_324
Caption: Supplementary file16 (XLSX 680 kb)
Genes (23): GPLD1 LIPG VLDLR AMN LIPA CD36 SCARB1 PCSK9 IL19 SOAT2 FGF21 NPC1 APOB APOE CUBN MSR1 DGAT2 APOBR LIPC APOC4 SOAT1 KHSRP LDLR

Column: 439_2021_2397_MOESM16_ESM.xlsx-table-Unnamed_328
Caption: Supplementary file16 (XLSX 680 kb)
Genes (33): PIH1D1 MCM9 AURKB MCM8 MTBP ATM SLF1 BRCA2 RCC2 MRNIP ZWILCH BUB1B CDT1 SMC5 GNL3 ESCO2 DKC1 ATRX XRCC4 SPDL1 PINX1 CCT8 GNL3L TASOR WAPL TNKS2 ATR SLF2 MSH2 NIPBL CENPQ KNL1 HASPIN

Column: 439_2021_2397_MOESM16_ESM.xlsx-table-Unnamed_332
Caption: Supplementary file16 (XLSX 680 kb)
Genes (31): ASTL GLIPR1L2 CATSPERD ZP3 ATP8B3 FOLR3 PRSS37 CCT8 TMPRSS12 HVCN1 SPESP1 KCNU1 ADAM21 PAEP IZUMO1 OVGP1 ZPBP2 CATSPER1 TEX101 CATSPER4 PCSK4 PRSS55 CATSPER3 ZP1 CATSPERG SPACA3 SPAM1 CATSPER2 ZAN ZP4 ADAM30

Column: 439_2021_2397_MOESM16_ESM.xlsx-table-Unnamed_336
Caption: Supplementary file16 (XLSX 680 kb)
Genes (27): AQP11 UBQLN1 ANKZF1 BRSK2 BCAP31 RNF175 SDF2L1 UBXN8 DNAJC10 ECPAS FBXO27 UBE4B USP19 HSP90B1 UGGT2 ATXN3 FBXO44 PRKN RNF103 SEL1L2 TRIM25 UGGT1 UBXN6 EDEM3 UBQLN2 WFS1 TMEM259

Column: 439_2021_2397_MOESM16_ESM.xlsx-table-Unnamed_340
Caption: Supplementary file16 (XLSX 680 kb)
Genes (46): SEC24B MYO3B WDR19 RIPOR2 FZD6 GRHL3 SLITRK6 PDZD7 GSC CHRNA9 MAPK1 WDPCP SIX4 TBX18 ROR2 NIPBL ATOH1 CEP290 DCANP1 FRZB TRIOBP USH1C GRXCR2 ATP6V1B1 KCNQ4 MYO3A SOBP CHD7 MYO7A DLX6 WHRN OSR2 GATA2 PTK7 TBX1 NKX3-2 GLI2 INSIG1 TPRN FOXG1 HOXA1 COL11A1 TSHZ1 DVL1 TWIST1 LRIG1

Column: 439_2021_2397_MOESM16_ESM.xlsx-table-Unnamed_344
Caption: Supplementary file16 (XLSX 680 kb)
Genes (38): MYO7A ROR2 ATOH1 FZD6 KCNQ4 MYO3B DVL1 SEC24B GLI2 USH1C TPRN WHRN WDPCP ATP6V1B1 SIX4 RIPOR2 PDZD7 MYO3A GRHL3 INSIG1 DLX6 CHD7 SLITRK6 COL11A1 TBX1 CEP290 PTK7 SOBP LRIG1 FRZB GATA2 GRXCR2 DCANP1 TBX18 CHRNA9 HOXA1 FOXG1 TRIOBP

Column: 439_2021_2397_MOESM16_ESM.xlsx-table-Unnamed_348
Caption: Supplementary file16 (XLSX 680 kb)
Genes (203): CEP131 IFT38 TTC21A ODF2L BBOF1 PIBF1 SEPTIN6 EHD2 SYNE2 HDAC6 ENTR1 AHI1 MKKS CFAP43 CDC14A DRC2 LRGUK NOTO CCDC63 CEP126 CEP120 SPAG17 CCDC40 CPLANE1 CCNO CEP162 CCDC57 ODAD1 CEP290 BBS12 CCDC66 CFAP54 RPGRIP1 DNAH8 CFAP206 CROCC CDKL1 NPHP3 WWTR1 DNAAF11 TEKT5 FAM149B1 JHY CFAP184 DYNC1H1 CFAP74 TCTN3 WDR35 PKHD1 GMNC IFT56 NUDCD3 NEK1 ODAD3 NECTIN2 CFAP100 WDR90 NME8 ABLIM3 GSN NEK2 NPHP4 CCDC39 WDPCP HSP90AA1 CEP72 HYDIN HAUS6 KIF19 PLA2G3 TCTN1 TTC21B TCHP SEPTIN9 CCDC13 IFT54 DNAH17 DZIP1L NEDD1 CC2D2A RO60 CEP89 CEP63 DYNC2LI1 RPGRIP1L BBS4 PLK4 TTC29 RP1 PCM1 ADAMTS16 BBS9 SFI1 RP1L1 CNTRL TTLL3 HTT CEP135 CFAP65 DRC9 TOGARAM1 DCX WDR19 SPEF2 DCDC2 CFAP70 SPAG1 CEP152 DNAAF4 LAMA5 CDK5RAP2 IFT43 FHDC1 SPAG16 DRC1 PTPDC1 DNAH7 FAM161A TMEM17 NINL FAM161B SAXO1 IFT122 CCP110 PTPN23 AKAP9 CEP250 C2CD3 ZMYND10 CFAP44 CEP192 CFAP53 CDKL5 LRRC49 HAP1 GORAB HAUS3 IFT172 TBC1D7 DNAH1 KIAA0586 CFAP410 CFAP52 TEKT3 KIF27 LCA5L CEP83 CFAP69 CFAP221 CFAP61 FBF1 TTBK2 ALMS1 CETN2 ABLIM1 TTC12 IFT140 CELSR2 DZIP1 ABCC4 OFD1 CEP350 TAPT1 DISC1 TESK1 STK36 KIF17 CNTROB IFT74 HAUS7 KIF24 FSIP2 RPGR ARL13A DNAH5 IFT57 PCNT FLNA B9D1 CEP97 RILPL1 MAP4 TMEM80 HAUS2 CEP164 DNAAF5 RSPH4A ARMC2 TBC1D32 DNAAF3 IFT88 ASAP1 DYNC2H1 IQUB TRIP11 ODAD2 TEKT1 NOTCH1 CFAP46 TEKT4 RTTN AKAP4 NEURL1

Column: 439_2021_2397_MOESM16_ESM.xlsx-table-Unnamed_352
Caption: Supplementary file16 (XLSX 680 kb)
Genes (23): DHX36 LAMA2 TBX18 NIPBL LAMA4 RPS6KA6 LAMA5 LAMA3 LAMA1 SOX17 TENM4 RBM19 KHDC3L INSR WDPCP NPHP3 PHLDB2 CRB2 AMOT EHMT1 ZBED3 SFRP2 DAG1

Column: 439_2021_2397_MOESM16_ESM.xlsx-table-Unnamed_356
Caption: Supplementary file16 (XLSX 680 kb)
Genes (242): MORC1 SPATA31E1 SPEF2 TESK1 CDYL SMARCA2 SEPTIN6 GGT5 CIMAP1A CAPZA3 ATRX SLC22A16 TCP11 TEX15 GALNTL5 ACSBG2 TTC12 FAM9B SLC26A6 FAM9A CCDC63 APOB SRPK1 MKKS GGT7 UTP14C NME8 SPAG16 GAL3ST1 TSPAN8 HOOK1 TNP2 KLHL10 CCNB1 SYCP1 SPATA31D1 ADAMTS16 DDX4 CFAP69 CATSPERD SUN5 ATP1A4 SPAG4 CYLC2 NECTIN3 MLH1 SOHLH1 SPEM1 YBX2 SEPTIN12 PGAM2 PDILT RGN NKAPL PIWIL3 MEA1 SLC26A8 PLEKHA1 E2F1 BCL2L11 CATSPER2 SUN1 CFAP44 XRN2 DEDD GOLGA3 PCSK4 CYP26B1 SPATA6L MGAT4D USP42 GLI1 MEIOC TBATA INSL3 RIMBP3B CFAP65 ACE TDRKH WIPF3 SLC9C1 SETX USP9Y TBP HERPUD2 ZNF449 TMF1 SYNE1 SKIL TDRP DZIP1 CFAP206 RAI14 CCIN ZCWPW1 SOHLH2 FSIP2 NLRP14 SEPTIN4 MERTK POU4F2 BRCA2 ADAM28 MLH3 KDM3A JAG2 SOX8 MOV10L1 NPAP1 IQCF1 NECTIN2 TEX11 TDRD5 LRGUK CREB3L4 WDR33 PLA2G3 ATP2B4 PRM3 TTC21A SLCO4C1 FANCA FSHR ATM LGR4 NR0B1 ODF1 SLC4A2 TPPP2 CATSPER3 CYLC1 CFTR CDK16 CCDC136 TXNDC8 ARID4A TDRD12 KIF18A SPANXB1 YTHDC2 CATSPERZ GGN IFT56 C14orf39 ZFX SPMAP2 PCYT1B TSGA10 CDC25C CFAP43 SYCP2 SPATA19 ZSCAN2 TAF4B BCAP31 LARP7 TYRO3 CCDC87 YBX3 TDRD7 DHX36 SIX5 TXNRD3 NDC1 PUM1 DRC9 MROH2B TSNAXIP1 TDRD9 CATSPERG AR NEURL1 SEMG2 CFAP54 CADM1 TAF7L TCFL5 SEMG1 UBR2 DNAH1 CATSPER4 MAEL REC8 SSTR1 ADAMTS2 BCL6 KNL1 CETN2 ADGRG2 DPY19L2 BBS4 MYCBPAP MCM8 MSH4 ELSPBP1 GPX4 AXL VCX TXNDC2 PMFBP1 ETV5 RNF151 BCL2L10 SPOCD1 CHD5 TEX14 ARMC2 SBF1 PYGO1 SPATA16 CRTAP DPCD TSSK1B PHC2 NUP62 OR7C1 SHCBP1L AFG2A BSPH1 TDRD6 ODF4 SPATA9 PAEP CNBD2 SERPINA5 CEP131 INPP5B ZPBP2 TOPAZ1 NOTCH1 CATSPER1 PIWIL4 OSBP2 SOX17 PSME4 SOX30 RAD21L1 YY1 MAST2 HERC4 SPAG8 ELL3

Column: 439_2021_2397_MOESM16_ESM.xlsx-table-Unnamed_360
Caption: Supplementary file16 (XLSX 680 kb)
Genes (221): CLDN5 SCNN1A CSF1 TRPM2 IL4R HYAL2 ERCC6 ALMS1 PCDH15 ACACB P2RX7 CALCA VPS54 OGT CTSH ZNF516 YBX2 ANGPT1 TSHR ADAMTS5 ITGB6 ALOXE3 LRRK1 PASK BSCL2 ATF4 TULP1 BARD1 DYNC1H1 HRNR INPP5D CIDEA ABCA4 LEPR IL20RA KDM6B CDH3 GATA2 GNAS PRCP PPARGC1B JAK2 STK39 ADCY9 PRLR CFTR MUC13 LIPA GCNT2 LAMA2 ADAM8 TNFRSF11A KLHL10 IL13 SPATA7 LPIN1 ADRB1 ARMS2 MET VEGFA SCD ADCY1 GPR137 PIWIL4 PIGR ACP5 ADD1 ADCY4 RP1L1 CYP4F2 NPHP4 NOD2 MKKS PTK2B ZNF675 MLXIPL SLC12A2 ACHE CD36 SIRT6 SMO ADRB2 FFAR4 FLG GATA1 MYO5B DMD KDM3A LTF UBASH3B DIO2 CDHR1 RHO ADCYAP1 LNPEP SERPINA3 WNK3 EGFR ADCY3 CYP26B1 BBS4 KRT16 DBH CRB1 WWTR1 FOXC1 TJP2 ACOT11 MUC2 NAPSA SIGLEC15 WHRN PM20D1 CUBN UCP2 LGR4 CYP11B2 SPP1 SFTPD SLC28A2 USH2A ACADL DOCK7 CDH5 ADCY8 PPARGC1A LCN1 ACOT13 BMP8A ZG16B APPL2 TMEM79 CPT2 BBS12 CROCC TJP3 DCSTAMP PGAM5 KRT1 AQP2 ABCA12 NR1D1 CSF1R HADH TFF2 OMA1 ALOX12 ABCA3 PLCL2 NR1H2 TNS2 GRHL3 HOXA13 PLCL1 USP45 NPHP3 FGF21 NEUROD1 IRX3 SASH3 NOX3 ADCY2 EHMT1 FA2H PHOX2B AVPR2 PROM1 SCNN1G SGIP1 NR4A3 SAXO6 CDH23 PIP VSIG1 USH1C CCDC66 CST4 TRPM8 TMEM64 CRB2 MEX3C CYP4F12 LSR NPR3 MFN2 CXADR TSKU LTBP3 PRDM14 ADAM17 CYP4A11 APC FLG2 LAMC1 ALK ESRRB CNGB1 TRPV4 AKAP11 IL6 EIF4G1 TFE3 ADGRF5 ATP6AP1 NOTCH1 WFS1 RP1 NANOS1 ADGRV1 P2RX4 TFRC ATP6V1B1 CMKLR1 NTSR1 BMP6 LAMA4 SLC11A1 AIPL1 KSR2 ACTN3 PEMT

Column: 439_2021_2397_MOESM16_ESM.xlsx-table-Unnamed_364
Caption: Supplementary file16 (XLSX 680 kb)
Genes (25): PKD2L2 PKD1 PKD1L1 ITGA2 PKD1L3 TMC1 COL11A1 TRPA1 ADGRV1 TMC2 PIEZO2 CDH2 TMEM120A WHRN CHRNA9 SCN1A PIEZO1 JUP MKKS PKD2L1 CAV3 PKDREJ PDZD7 PKD1L2 TTN

Column: 439_2021_2397_MOESM16_ESM.xlsx-table-Unnamed_368
Caption: Supplementary file16 (XLSX 680 kb)
Genes (12): PDE3A CDC25C RAD51AP1 YTHDC2 TOPAZ1 FBXO5 NPM2 CHFR DUSP1 PRDM7 MEIOC SPATA22

Column: 439_2021_2397_MOESM16_ESM.xlsx-table-Unnamed_372
Caption: Supplementary file16 (XLSX 680 kb)
Genes (11): TRIOBP RIPOR2 SLITRK6 WDPCP TPRN SEC24B GRXCR2 PDZD7 MYO7A WHRN TMC1

Column: 439_2021_2397_MOESM16_ESM.xlsx-table-Unnamed_376
Caption: Supplementary file16 (XLSX 680 kb)
Genes (303): BPTF LRP2 HAP1 FOXG1 CFAP43 HYDIN NCOA6 C12orf57 HSPG2 SEC16A FZD1 SLC7A11 COQ8B AK8 EPHA5 AFF2 DRAXIN MTOR TRAPPC9 PHF8 SHANK3 DHX37 RAPGEF2 SPTBN2 GRID2 FEZ1 DDX10 PTN GLI1 TTBK1 EPHB3 COL3A1 RTN4RL1 ATXN1L FGF13 PCM1 GDF7 GRIN2C ASCL1 ALDH1A2 BMP4 MEIS3 MECP2 DYNC2H1 SETD1A LRP1 ATP6AP2 ZFHX2 ATRX FZD4 KIF27 AGTR2 TYROBP PAK1 ATIC RERE HERC1 BCAN BCL2A1 CLDN5 RARG RTN4 POU4F1 MKKS ADGRL2 STK36 RAB3GAP1 ZSWIM6 ATP2B4 AFG2A SPEF2 B3GNT5 RYK PTPRG SHANK2 C5AR1 CASP2 ATP7A UNCX TYRO3 GPR37L1 GLI3 SMO UNC5C TACC1 IFT172 TBX1 UBA6 NES CSRNP1 CEP120 NEUROD1 C2CD3 JHY SZT2 EN1 PBX3 BMP7 EN2 DISC1 SLITRK5 CDH2 TOP2B SCN5A CCDC14 XRN2 OPHN1 NIN CSF1R PTCH1 SKI LMTK1 LHX3 RPGRIP1L ARRB2 TRABD2A PAX9 BAG3 PADI2 FLNA XRCC1 SOX1 MAPK1 RAF1 DNAH5 AKNA PPARGC1A COL4A1 ADGRG1 VCX CRISPLD2 PGAP1 NANOS1 MCPH1 SEC24B WRN TMEM14B SLIT1 TTBK2 SMARCA1 APAF1 DLX6 DLC1 SHROOM2 TSKU LAMB1 SUN2 FZD6 ATP1A2 SOX3 CTTNBP2 PRKDC NIPBL IRS2 PPT1 MAP1S SLC23A1 CCDC39 SHARPIN FOXC1 SHANK1 ARX MYO1D APP NOTCH1 PCDH19 PLXNA2 FLVCR1 DSCAML1 ZNF335 RRAS MAOB CNTNAP2 SSTR1 AMIGO3 EOMES AGTPBP1 CHD8 ADCYAP1 ARNT2 PHOX2B EP300 RELN FRS2 CCDC141 C21orf91 KIRREL3 NKX2-2 CITED1 KDM7A NEUROG3 SEMA3A EFHC1 CCIN CENPF AXL PTCHD1 NUMBL PTF1A SYNE2 POU3F1 STRA6 SYNJ2 BMPR2 NR0B1 FAT4 TAF1 PCDH9 KIF1A ATF5 SYNJ1 ATOH1 INA ATM CDK5RAP3 ATRN OTP BNIP3 SALL1 E2F1 ZDHHC16 CELSR2 CA10 AHI1 FEZF2 PFAS MYO16 EPHA7 PLXNA4 ZFHX3 LRP8 KDM6B DMRTA2 PBX4 HOXB3 TNR ODAD2 POU3F3 ATXN1 NEURL1 ADCY1 TCTN1 EPOR VAX1 BBS4 WHRN CEP290 ABL1 GATA2 DCT CDK5RAP2 HSD3B1 PLEKHA1 FUT1 SLC6A17 PITPNM1 SEMA5A TP53 TFAP2D G6PD BRCA2 EGF SHROOM4 ABCB6 SEMA6D SFRP2 GJC2 MYH3 GLI2 SEZ6 CDON TUBGCP2 CTNS PLXNA3 KIF14 GART SCTR RAX TH OSR2 BCL2L11 WDR62 ALK SPHK1 KNDC1 DIXDC1 ZNF365 SSTR4 DOCK7 SEMA4C GSC ANKRD11 CASP5 CHD7 GRIN2D SEMA7A CHD5 STIL TACC2 DPCD HTR6 OXCT1 VCX2

Column: 439_2021_2397_MOESM16_ESM.xlsx-table-Unnamed_380
Caption: Supplementary file16 (XLSX 680 kb)
Genes (14): KIAA0319 LRP1 RTN4RL1 FKBP1B SPP1 CNTF FLNA CERS2 RGMA LRIG2 INPP5F TNR PTPRF PTN

Column: 439_2021_2397_MOESM16_ESM.xlsx-table-Unnamed_384
Caption: Supplementary file16 (XLSX 680 kb)
Genes (63): CATSPER4 SEMG1 ATP1A4 PRM3 SPAG16 CATSPER1 CFAP69 ARMC2 CATSPERZ SLC9C1 VPS13A CFAP65 DRC7 CATSPERD PLA2G3 DNAAF11 DNAH5 APOB AKAP4 SLC22A16 CACNA1I ADCY3 PRDM14 DNAH1 CFAP206 TTC21A NPHP4 INPP5B SPEF2 TEX101 CEP131 DPCD ATP2B4 NME8 DNAH11 CFAP43 TTC12 DRC5 PRSS55 RGN CFAP44 TACR2 TMF1 DRC9 CCDC39 RNASE10 NEURL1 CATSPER3 CATSPER2 TEKT3 PLTP DDX4 TPPP2 SLC26A8 PGAM4 CCDC40 SLC9B2 IQCF1 QRICH2 ASH1L SPEM1 SEMG2 FSIP2

Column: 439_2021_2397_MOESM16_ESM.xlsx-table-Unnamed_388
Caption: Supplementary file16 (XLSX 680 kb)
Genes (21): BMP7 AMH DUSP1 ARHGDIB CHFR PAEP SNAI1 ZP3 SEMG2 TIMP1 RGN NKX3-1 ASTL SEMG1 HYAL3 PTGDR2 FBXO5 SERPINF1 ZP4 OVGP1 BMP4

Column: 439_2021_2397_MOESM16_ESM.xlsx-table-Unnamed_392
Caption: Supplementary file16 (XLSX 680 kb)
Genes (41): RAD50 IZUMO1 ADAM30 ADAM21 CATSPER1 BRCA1 SUN1 ATM BRCA2 ATR ZP3 MLH3 ZP1 SYCP1 SPAM1 TOP3A KCNU1 SMC1B REC8 DIDO1 ZP4 SYNE2 IZUMO4 SMC1A CATSPERG CATSPERD SYCP2 SYCE1 SUN2 CATSPER4 MSH4 CATSPER3 NBN STAG2 MLH1 TEX15 OVGP1 SYNE1 STAG3 CATSPER2 HVCN1

Column: 439_2021_2397_MOESM16_ESM.xlsx-table-Unnamed_396
Caption: Supplementary file16 (XLSX 680 kb)
Genes (15): PPFIA1 SLITRK6 IL1RAPL2 SLITRK1 SLITRK5 PPFIBP2 PPFIA4 PPFIA3 PTPRF PPFIBP1 SLITRK3 IL1RAPL1 SLITRK2 SLITRK4 PTPRD

Column: 439_2021_2397_MOESM16_ESM.xlsx-table-Unnamed_400
Caption: Supplementary file16 (XLSX 680 kb)
Genes (21): LDLR HSPG2 LRP8 LPL AKR1C4 APOE LRP2 GPC4 AKR1C3 PLB1 LRP1 BCO1 GPC6 APOA4 SDC3 GPC1 SDC4 GPC3 AGRN VKORC1L1 APOB

Column: 439_2021_2397_MOESM16_ESM.xlsx-table-Unnamed_404
Caption: Supplementary file16 (XLSX 680 kb)
Genes (36): STON2 AGTR1 LDLR SYT8 EGFR DAB2 VAMP7 AAK1 FCHO1 SGIP1 APOB TFRC SH3KBP1 TGOLN2 REPS2 AREG UBQLN1 CFTR REPS1 CD3G ITSN2 UBQLN2 ADRB2 STON1 IL7R CLTCL1 AVPR2 EGF FZD4 EPN1 KIAA0319 CD4 BTC ARRB2 LRP2 SCARB2

Column: 439_2021_2397_MOESM16_ESM.xlsx-table-Unnamed_408
Caption: Supplementary file16 (XLSX 680 kb)
Genes (64): GC CYP11A1 TGS1 HSD3B7 SEC23A CUBN INSIG1 TBL1X CYP39A1 SLCO1B3 HSD17B11 SEC24C LSS NSDHL ACACB CYP24A1 OSBPL9 ABCC3 LRP2 TM7SF2 HELZ2 EBP SEC24B MBTPS1 HSD17B3 AKR1C3 CYP27A1 AKR1C4 SEC24D CHD9 CYP7B1 SLC10A2 CYP11B2 ABCB11 HSD17B2 TSPO STARD6 PIAS4 FABP6 POMC MBTPS2 CGA FASN HSD3B1 CYP19A1 OSBPL7 ACOX2 SLCO1A2 OSBPL6 AMACR HSD17B4 PLPP6 IDI2 NCOA2 SLC27A2 TSPOAP1 VDR HSD17B1 SLCO1B1 SLC27A5 NCOA6 GPAM SCD OSBP

Column: 439_2021_2397_MOESM16_ESM.xlsx-table-Unnamed_412
Caption: Supplementary file16 (XLSX 680 kb)
Genes (17): NR1H2 VLDLR APOC4 PCSK9 NPC1 AMN SCARB1 SOAT2 LIPA APOB APOBR LDLR SOAT1 LSR APOE CUBN LIPC

Column: 439_2021_2397_MOESM16_ESM.xlsx-table-Unnamed_416
Caption: Supplementary file16 (XLSX 680 kb)
Genes (20): STAT2 GBP2 ISG15 IFITM2 ADAR XAF1 IP6K2 TYK2 IFNA5 IFNA16 IFIT2 OAS3 IFIT5 IFITM3 IFNA17 OAS1 RNASEL IFI35 IFNAR2 USP18
